Gene lists read by software from the paper's tables and supplementary files (Rummagene). Names were converted to human gene symbols, whatever the organism studied; row order is not kept.

Genes (27): IL15RA, RCOR1, BCL6, ZFP36L1, SLC12A5, EPS15L1, ANKRD55, PVR, THEMIS, PUS10, DKKL1, ADO, MTHFR, IL2RA, AFF1, CLEC16A, SLC9B1, FRMD6, CHST12, DYNLRB2, RBM43, IL12RB1, ZC3HAV1, RREB1, MARCHF1, EHBP1L1, UBASH3B
Column: 41598_2022_Article_23685.nxml--Nearest_Gene
Caption: After quality control, **2**  A genetic ensemble model for predicting disability progression in multiple sclerosisADOIL2RAIL12RB1DPB2ZFP36L1PVRRCOR1SLC12A5IL15RATHEMISRBM43DKKL1BCL6MTHFRFRMD6EHBP1L1DYNLRB2PUS10CLEC16AAFF1EPS15RZC3HAV1MARCH1CHST12RREB1SLC9B1ANKRD55UBASH3B

Paper: PMC9652373
